Source: Rummagene, which extracts columns of genes from supplementary tables. Genes are given as human symbols even where the study used another organism, and not in the table's order.

Genes (2354): PZP TBC1D17 PRRC2C ABCD3 AK2 NET1 TAOK1 WNT7B AGFG1 WDR46 PIGF MRFAP1L1 DECR2 TRMT44 CCL26 MPI CLASRP METTL17 BLTP3A MYO6 SLC25A46 S100A11 CRY1 DDX50 CTSH ZNF445 ADGRL2 EPB41L3 GHDC PCGF1 KIAA0040 CRYBG3 BOD1L1 BCDIN3D RPL18 MKKS CD99 DRC11 COL24A1 PCOLCE RPL36A LYZ LGMN XRCC1 MCM9 LPCAT1 TRIM41 KLHL13 ACE LAT2 PCK2 HPF1 WDR36 CCDC24 ATG2A EHD2 FPGT APBA2 BRSK1 KIAA1671 ATP10B CD99L2 SZT2 NUP107 SMG7 TBL1X PIP4K2A NQO1 CFI EEF1D FCGR2A EEF1G UBR4 PCNX3 TARS1 ZNF391 BLTP2 HNRNPA1 CIP2A DNAAF10 SEMA3D HPGDS PPDPF HMCN1 SLMAP PACS1 SGPL1 NCAPD2 STK16 APH1A ZBTB49 PDE4DIP THOC2 FKRP CTNNA1 CLPB ESPL1 SPDL1 TRIM11 CNOT12 MCM3 KIF1B ZNF141 PMS2 SCFD1 EPRS1 MTNAP1 PERP ZNF34 ZNF20 COL5A2 ATP6V1B2 SYNE1 INSRR BUD13 RGL2 HNRNPA1L2 CERCAM KIAA1614 ANKH ACP5 SP6 CATSPERT ATRX TAP2 FMOD HYI SEMA3B AKR7A2 ANK3 RPS18 NPEPPS PGAM2 PARP14 HMGXB3 TANGO2 KIF13B UNC13D SPAG7 RAVER1 DGCR2 VPS13C CCAR2 GRHL3 SAMD9L FTH1 CASP8 AKR1B15 MVP RPL37A TMEM184C AKAP13 DOP1B PCF11 ZNF626 NRP2 ZBTB24 DHX16 PREPL POM121 EP300 SLC39A3 CAAP1 ADAMTS7 RAD54L2 GAREM1 PDLIM4 SDC2 SCARF1 SPRR2F KIAA1549L PTK2B LARP1B B3GAT2 TIE1 KRT13 ZNF518B STRN4 CHST3 CDH13 POSTN ZNF331 ATP6V0D2 ARAP3 INAFM1 MMP3 WDR81 RWDD1 MYL12B THNSL1 NUFIP2 WNT2B CNPY4 SH3PXD2B SIGLEC15 PARG ZFAND4 TIMM44 OLFML3 DICER1 RPL4 SIGLEC1 CEP290 AP2A2 HTT PIM1 LPAR3 STON2 SLC25A5 PINK1 PNKP NUP155 ARHGEF35 PLPBP TNRC18 MFAP2 FBXW7 METTL18 GDAP2 NAGK FADS3 TXNIP DPM3 TC2N CETP TTN MYSM1 ADAMTSL1 CPXM1 PIP5K1A DMXL2 GABARAP PAK6 C7orf25 EXOC8 PUS7L SLX4 CWC25 NEK9 BAZ1A CABIN1 AVEN ARPC2 COL14A1 OBSCN RNF135 CSF1R PMVK RRP36 VIM SLC27A3 ZNF562 ADCY4 MATN3 POLR1A NBPF8 KCNN4 TTLL5 KIF1C ANXA2 NOC4L DDIT3 UBE2J2 GTF3C1 PRRC2A IDS URB2 TNC HYAL3 PCNX2 UTP4 DOP1A PSEN2 PYGB PTAFR COPA DNAJC11 NOL10 CD81 SNTA1 TGFBI POLE CHRNA9 SPP1 CCDC69 GATD3 HTRA1 STARD8 TMCO4 MICALL2 LPIN1 CENPE TLR6 FAN1 SYVN1 HLA-DQA2 SH3BP5L PRADC1 PLEKHM1 SULT1A1 KCNRG CAPN10 DNAAF11 PLAAT3 DNAJC10 ATP5F1A ANXA7 IGF2R IDH3A RAI1 CCDC152 CTNND1 SPATS2L MVD HNRNPU SMAD1 MAP3K6 SOCS1 KDM2A RPL9 TMEM255B CYFIP1 RASA4 ENPEP ARPC3 ZNF551 TAP1 LRP3 RO60 COL16A1 MAGED2 ARSL PCDHB13 IL17RB TEKTIP1 AMPD2 PRKD1 NFASC HSD17B7 CLDN23 AMY2B KREMEN1 NUPR2 BMPR1A ZBTB21 IL10RA TMC6 IFFO2 MOGS TAS2R30 TPM3 FMN1 IL6ST HARBI1 TM9SF4 XPA RICTOR PRDM2 SNX33 RPL37 DUOXA1 ARHGAP9 ARF4 MAN1A1 PLXNA3 DENND6A MMS19 CEP70 RNF207 SRP72 SHFL ST14 ASXL2 KANK1 DDX56 CATSPER3 HERC2 LRCH2 WDR73 PTBP1 GANAB KIF16B ZFPM2 DENND2D C11orf58 RPSA ZNF408 PKP4 TET2 AEBP1 ACOX1 KIFC2 IFRD2 SARAF SERPINH1 DNAJA1 CEP192 MYO1B TDRP MAP7D3 AKR1C2 SLC37A2 KIF11 PDZD8 NRP1 MYO7A TINAGL1 TECR MTFR1L TPM4 RUSF1 SLC45A4 DHX57 ADAMTS3 TEX15 POGLUT2 UBE2C PEA15 IQCE ITGA10 MGAT1 CEP85L PIGN EPHB2 PCED1A COL1A2 LTBP2 DOCK2 DNPEP EXO5 NR1D2 CEP350 PTPRF TNIP1 BAK1 FUCA1 CANX PCYOX1 RPL28 YWHAQ VWF SPARCL1 SLC38A2 CPSF1 FNDC3B MRPL38 TMEM154 SH3GL1 PTRH1 SENP6 KLHL24 PTPN1 SBDS SLC9A1 DNAJC30 ITGA6 WBP11 SDK2 RTRAF SLC25A32 TSPYL1 HDAC4 CDK5RAP2 DST CSNK1A1 CELF6 C2orf42 ANKHD1 CYP4B1 PEMT NELL2 SERPINF1 EFNB1 PIEZO1 ARHGEF17 TMF1 VARS1 CAV2 CLN8 TPSD1 RANBP2 HES5 ODR4 CAPS COL1A1 PCDHB10 IRF2BP2 SMIM29 GLT8D2 UBE2Q1 CLCN2 BEX2 ECPAS SNRPE TYK2 SYF2 LY6G6C IRF9 LGALS9C ZNF160 PTPN22 HENMT1 UPF1 TTC19 ZNF517 YTHDC1 RACK1 CCDC77 PRRX2 ALG3 SYNPO PRKAR2A FBXO4 ECH1 NTSR1 LYVE1 CTSB ABCA5 COQ6 ZNF658 FGD5 PLCB2 CYFIP2 LMBRD2 AKAP8L MRPL39 GLUL SPEN PYURF ZNF235 INSC MRS2 UBE2M EIF3H NUP62 PEG3 RBBP8 RDH5 MAN1B1 SPATA2 ZNF568 ACSL4 SCFD2 SPOCK1 VRK1 TNXB CNPY3 PRX NACA SLC17A7 GRIA3 SMARCAL1 DNAJC2 AUTS2 TGM2 CCHCR1 EPS15 ATP2A3 WDR82 SACS TMEM106C ZBTB11 NAA40 DHTKD1 MAN2B1 RFC4 NAE1 ZDHHC5 ENO1 CNOT1 WIPI1 ADAMTS1 LARS2 ZNF207 C11orf68 DHX34 PALLD ATP1B1 PTPN14 IL17RD TSPOAP1 RRBP1 TPGS2 GLUD2 ZC3H12A DENND4B SPTBN2 PPP3CC CDH1 FOXF2 ZFYVE9 ZNF45 LLGL2 TRMU IFT140 BRAT1 CYP4F12 PKM NEDD4L POPDC1 ADAMTSL5 SCAP ARHGAP28 MUTYH IFI16 FAT3 NOL11 KIF15 WDR55 LUZP1 SLC9B2 LYPLAL1 MMP13 FOXM1 PRDM15 IBSP LRRC8B PEBP1 RNF213 ARRB2 FCSK ANKRD12 POLN MAGED1 ATM MED14 POTEE TBC1D7 G0S2 PHF3 PPP1R8 SAMM50 STXBP2 ETFBKMT RIPOR1 LRRC28 CDHR1 PNMA8B PRPF3 PARD3 A2M LFNG INCENP LENG1 CLN3 TBC1D2B LINS1 GALNT1 ZNF799 NOD2 ALAD LSP1 ZNF563 RPS6 FPGS SLTM DDX59 ZSCAN32 GART S100A7A ATG16L2 SYNCRIP ACTN4 RBM41 TRIP11 SLC44A1 IMPACT PDGFRA ZCRB1 CD276 CFHR1 DDHD2 MIB2 ZNF780B MICB PDE3B PEX5 SVIL DNHD1 SEC24A FAM220A CLIC2 LRP6 ESYT3 ZNF22 EFCAB7 NISCH ZCCHC14 LMF2 HEATR1 TMED2 FAM76A ITM2B VCL KIDINS220 AAMP CIART TDP1 CCNF DDX54 EPSTI1 PPP2CB DYRK4 PLEKHO2 ZNF816 TYW5 TSC22D4 ANKRD26 PTPRCAP ISM1 ZNF227 SYK WWP1 TENM2 C1RL SFSWAP RUFY4 PCDHAC1 MEGF8 LRSAM1 FCHO1 SMCHD1 DIS3L RTN2 GRN RPS8 SLC38A6 CGNL1 SATB2 SLC35C1 TBCE CAVIN2 FXR2 APOL6 RPL39L IMPDH2 SPHK2 SLC2A3 CSPG4 RNF149 CBARP APP TMEM184A KIAA1549 EEF2 DDO LAMB1 NCF1 PDXP SPHK1 PRDX1 ZKSCAN2 CFB PSAP ACTR3 ZNF100 GPC4 IMPDH1 IGFBP6 AHNAK C2 PHC2 ANXA5 FAM43A DAP DBNL PRICKLE3 CFAP119 SCRN1 CEP63 EXT2 RFPL1 DHX40 CEP78 CMPK2 MSTO1 LRIG1 HFE STRADA GASK1A RPP21 COL4A5 MZF1 PRKD3 FTL MBTPS2 ITPR2 PLEKHG2 C16orf86 SNX16 ZBED8 HAUS5 BOC NSMCE2 BIN2 MAP4K2 CEACAM4 KRT6C ALMS1 SGSM2 WDR76 THAP7 CSTB ALDOA MCTP2 TLCD2 GNPTAB VCPIP1 ANPEP ENPP1 DMKN RING1 SIPA1L2 PTGES2 ZNF154 CERK RNF220 NAPRT PLEKHG1 HLA-G RBBP4 KIF5B TTC21B RAD23A CLINT1 RGS12 ITPA FBXW5 TM7SF2 DNAJC13 RASGRP3 ZNF267 ATP11A ST8SIA1 KRT18 NTN4 ANKRD50 TES DIS3L2 ZNF808 CPNE2 PEX7 IFT43 PSMD6 MIIP LARP1 IRAG1 PIDD1 ELP2 CDK11B SHMT2 PCCA ESYT1 CCT2 LDLRAD3 GPRIN3 THOC1 YTHDC2 CARMIL1 IWS1 AXIN2 RPL26 TGFBRAP1 PFDN2 VNN1 SPCS1 NADK CASP8AP2 RRN3 IBA57 EOGT MRPS2 NLRP1 ETV7 CHTF18 SEMA4G RARRES2 USP22 C3orf38 SH3BP1 ZNF485 FNBP4 MSRA VAPB HMGN3 APBB3 JMJD8 ANO5 TRIO APLP2 ZNF710 PPP1R13B ALDH3B2 EXOC5 NELFA ATOSA EXOSC10 CRACDL IGSF3 SLC20A1 ADGRB2 UNC79 MEGF9 ZNF765 KRT6B ZNF469 ADGRE5 MED15 RIOX2 DIPK2B KATNIP DHX37 APLF MYOF BCAP29 RRM2 ZNF431 CCDC88C AGTRAP VPS35 PJA2 CORO7 PDE1C IQCK PKN1 RANBP9 SEMA4B NID1 APOL2 ZSCAN20 ZNF587B MEGF10 ZNF234 LSG1 PLXNB2 BRCA2 RAD17 NBPF10 CPT1B ANKRD28 VARS2 MCM4 UACA SLC39A12 UGDH NUAK1 CAVIN3 RAD9A SARS2 SERPINE1 RHOT2 RPS25 RFX8 FN1 PBLD RPL3 TAPT1 PTPN23 ABHD16A FAM32A MANSC1 FIG4 PDPR MAP3K10 SLC8A1 KHSRP TUT7 KANK4 MICAL3 NDUFA9 YIPF3 ZNF749 CASKIN2 SESN2 HNRNPAB PDGFRL ZDBF2 YY1 EXOC6 ZNF91 ENTPD7 NFATC3 PRKAR1A CTIF CD163L1 NECTIN2 FRA10AC1 LAMA5 NOTCH4 JMJD7-PLA2G4B C8orf58 ZNF268 VAMP1 OFD1 QSOX1 CELSR1 ERMAP SLITRK6 HYOU1 SLC7A2 TRPV4 ZC3H12B TPR SHPK TUT1 GNAI3 LYPLA2 PSD4 SYT15 SRA1 PFAS TAGLN2 NEO1 PIK3C2B DPT VASP ITGAD ZFHX3 RHBDL2 N4BP2L2 SLC12A4 ADAMTS10 THRA XDH FBXL6 NBPF11 ASB13 PISD ZCCHC8 TRPM2 VEGFB TMEM161B ADAMTS5 CBLB ATXN7 SNRPB RALGAPA2 RIC8B ADAMTS14 ATP2B1 CLSPN ATP6AP2 HIVEP2 DNAJB9 SDAD1 TMEM94 SETSIP VWA5A SRP9 VWCE HERC1 PLTP GSTP1 KRT14 PHYH PLAA EIF4G1 PHYHD1 GSDMD NOL7 ZNF418 CDR2L CLPP CD74 ZNF708 MYL6 RTL5 ATP8B4 FKBP15 UTP20 TOPORS RIPOR2 ZBTB20 PCID2 C5orf15 ASL EPG5 WDFY4 SSX2IP PLEKHH3 SLC5A1 IL1R1 MLPH ARHGAP23 ATAT1 ZNF79 CDH23 GRAMD1A ABHD15 APAF1 RPS27A GLI2 ZNF23 CHRNA6 CMTR1 AGL CCT3 PRSS36 ABHD12 FOXRED2 GPX8 RGPD1 CFAP410 PSD3 CYP39A1 SLC22A23 MYO1C SNED1 ATIC RPL19 ZNF830 LILRB1 PTDSS1 ATP13A2 PPP6R1 JAK2 ARHGAP21 CXCL1 SF1 FXYD5 NIBAN1 JMY SFXN3 HTRA3 ERBB2 INVS BMP6 STARD9 COL7A1 PHC1 NUPR1 EML2 RPLP1 RPL8 ARHGAP32 CCR2 ZC3H3 SPIDR NCOA2 ZNF581 NLRP2 RIN2 COMP ERV3-1 HEATR5A BACE2 GLMN UBE2O ATP8B3 IGFBP5 SEC23B AP3S2 COBLL1 TTC22 LTBP3 ZMYM3 PER2 SOD3 KRT80 ITGB1 TMEM9B TLR2 S100A14 ACTL6A HK1 LILRA3 SIRT3 UROD LRRC40 FGD3 DDX20 DSG1 SETX ANKRD29 AFAP1L1 SFXN4 FLVCR2 FASTKD3 SSC5D SCYL2 SC5D CTSL TRAF5 NRROS COL9A2 TSR1 ZNF613 PRKCSH ANTXR2 OGFOD1 EFNA4 ZNF335 PHF1 MYO1D METTL15 TMSB4X VASN MMRN2 IQGAP1 SRPRA MYH9 TLR1 LPCAT4 THBS2 PHF12 RALA EPN3 TRAPPC11 KIAA1586 USP6NL MTCL3 TPI1 TUT4 PIP4K2B PLEKHA5 ELK4 VCF1 COL11A1 SASH1 LURAP1 SMARCA2 CD6 TOE1 UBA1 USP19 CR1 PLCXD1 DLC1 ATP6V1C1 FRAS1 SLC8A3 TMEM59 DDX11 LRP10 CDC42EP3 USP35 SYNE2 TRAPPC9 PELP1 MOCOS EHMT1 ADAMTS17 TFPI2 NCSTN ENG SRPK1 MYBBP1A SGO1 YIPF2 LBX2 ZNF195 COBL MEAK7 MITD1 TTC38 GSN CDC42 NSUN5 DBI CCDC61 TUBGCP4 DOCK9 DSP MRPS28 EDEM1 FHAD1 KRT5 MARF1 ASXL1 AK9 PCDH17 SUCLG2 ZNF224 RASSF4 BTG2 SHF WASHC5 MRPL37 DCTN1 ASH1L PLXNA4 SEC11A SCAF4 RPS11 RPS6KA4 ZNF423 ITIH4 IARS1 ADAMTSL3 NOTCH3 SLC35F2 LMTK2 EDC4 GSTK1 LIMD1 DEPP1 EXOSC8 CD72 SELP ORC1 TRIOBP FNDC3A HBD OTUB1 ZNF490 DKK3 CST3 XXYLT1 AMIGO3 INTS1 LRP1 MMP9 SETD2 KIFC3 NHP2 DGLUCY HSPG2 ZNF106 TIMP3 SLC25A1 PET100 GPR180 PLXNA2 SPTLC1 TIMP2 PREX1 FGFR1 ADGRE2 PDLIM7 ZNF222 FBN2 TUBB6 FANCM SERPINB1 TMEM14B PLCL2 CMKLR2 H4C5 CLCNKA LAMB3 SLC9D1 MICAL2 C1QB MCTP1 APEX1 NT5DC1 CCDC88B DPY19L3 PNISR UBA52 FLNB CFAP20 AP4E1 DNAJC1 LIMCH1 CKAP2L MED13L HECW2 FXYD3 RPL12 HRH1 TGM1 RPS4X WDTC1 CRYBG2 SPIRE1 UBAP2 AP4B1 PDLIM5 USP34 CEP295 RABL6 GNL2 WDFY3 PTCD1 CKAP2 PALMD RAB11FIP1 PIGS FBXL12 DHX38 TBC1D2 GAS6 NSFL1C IGHMBP2 RUFY1 POLM UEVLD C1S COA6 RDH13 SENP7 PAG1 FBXL18 MCC HIPK4 GIN1 PLOD2 TENT2 FRYL CCDC78 KIF7 RCBTB2 ZBTB7A UBXN4 GPS2 PKP2 LMBRD1 MCUB UBA7 ERI2 CEP97 ABCD4 DHRSX UBTF SERINC1 PADI1 ATAD2B MTRR RNF4 UBP1 PKD1 HECTD1 FYN TAF10 ANAPC4 DDX52 ALS2CL ZNF740 ZBTB32 CYP27A1 ALDH18A1 GSTM2 LAIR1 MAP4K3 SLC67A2 UBN1 FUT4 UBR5 RHCG RSL1D1 BMP8B SRRM2 NFAM1 NOMO2 ABCA7 SAT2 SMG5 SPI1 HLA-B RPS16 ADCY2 CHEK2 ALG11 PABPC1 TNPO1 MRNIP PLCG1 ZNF549 SHROOM4 PDCD6IP COX10 NCOA3 BTN2A2 TAOK2 LMAN2L ABLIM3 RC3H1 MIA VANGL2 ATXN7L3 TXN CTSC CTSK GPRASP1 MVK LCP1 PPP1CC PSMF1 PNMA1 ANTXR1 PCDHB16 LARS1 SLC66A3 NBPF15 TRMT10A PIGT RESF1 ABCB6 PTPRD ZNF714 COL3A1 TUFM L1CAM ZNF395 SLC7A8 RPS10 TOP3A LMNA TNR NLRP10 CX3CL1 SLC5A6 KIAA1217 MCM5 CC2D1B RPL35A DYNC2LI1 EOLA1 KCTD10 COMMD3-BMI1 ZNF732 TRAP1 USP9X DNAAF5 TECPR1 ROBO2 MTERF1 HMGA1 ENY2 CAPN15 HNRNPK LRRN3 GNPAT PCDHGA10 PLEKHA4 VASH1 CAND2 TTC1 FSCN1 SCARF2 ATAD3B RELA CDK14 BLOC1S1 TRIM66 KRABD2 VPS36 KCTD13 PAM MAPK8 BMERB1 PRRC1 DAB2IP RUBCN SEC14L1 ZNF300 KLHL17 TPT1 LASP1 NPC1 MPDZ LRPPRC FBN1 SCARA5 E4F1 COL6A3 ATRN ASNS TGFBR1 MAML1 LAMB2 PPIG MTR RANBP17 TTC32 IQGAP3 RANBP6 ALPL AP3D1 COPS7B SDHA SACK1G POLR3B DLG4 RECQL5 POGLUT3 RPL10 ABCC10 EIF4A1 CD1C DCN TOP2A CCZ1B HEXA PRND LIFR ZNF737 TKT COL4A1 CXCL13 SIN3A PSMD13 MFN1 TNRC6B NUFIP1 FITM2 SCYL1 PITRM1 TENM3 HLA-DRB1 SEMA4D HNRNPL PEAK1 CTNNAL1 ITPRID2 BRD2 PSTPIP1 ZNF644 THBS4 MCPH1 RASSF5 PLA2G4B RPA2 MYO9A PIGB DENND2A RAP1GDS1 PPIP5K2 GNL3 ANKRD65 CARD8 STYXL1 CNTROB C1orf167 ATP2B4 C2orf68 LRRK2 FAM149B1 WFS1 DDOST ELF1 UBTD1 HOXD8 CROCC ZNF211 DNAJC3 SPARC ZBED6 EPAS1 CCDC82 SLC4A8 DDX1 KRT17 RAMP3 BACE1 NT5DC2 ANAPC7 H1-1 SNX5 MCM6 SFI1 CEMIP CUTA NECTIN3 GBP2 IFI35 CMPK1 AP2B1 HSD17B4 SP110 LRRN4 SUPT7L B4GALT1 DRC9 ANKZF1 STYX UBA3 TRAPPC8 PUS1 COL12A1 RTL10 FLACC1 RPS23 RAPGEF1 C1QBP GRAMD2B CCDC144A ARHGEF12 FBXL5 DPYD SAMD4A PODNL1 RBM23 NRBP2 ASCC3 MACF1 CARD16 RPL7A CDK13 MAP10 FLG AOC3 ZNF438 MAPK8IP3 APMAP SERF2 CEP131 CCR1 PABIR1 ARPP19 NFYC POGK IFTAP STRIP1 CD109 SLC71A2 FBF1 GNAS HLA-C LEPR TBCA CCDC134 SBSN POMGNT1 SVEP1 KRT78 LPP AHCTF1 ABCC4 MCM2 ZNF718 RRM1 DDI2 NFIB ZBTB4 IL16 ATP13A3 CLTC TIGD2 KPNB1 RNF168 DAXX POLRMT CEMIP2 PCDHGB6 NBL1 MAPK12 MKX FLNC KLHL15 POFUT4 DDX60L FOXJ3 MRPS30 FLT4 ZNF184 CRELD2 NXPH3 NHSL3 ECI2 PYGO1 SDF2L1 OSMR PIGG KIF25 ZNF233 BLM ATP5PB ZNF519 KIF3C RNF217 FLCN MCF2L ZMYM2 EFCAB11 ZNF527 UBB ARAP2 NPHP3 PLEC TBX3 KRT4 SMARCA4 SMG6 XPC ZNF117 ZNF394 REXO1 CCSER2 ALG2 GLUD1 LPXN TMCC3 CDC37 LTV1 GNS ITCH REXO4 FAM117A ZER1 PTPRU ATP6V0A1 LAPTM4A LRRC15 STIL HIP1 SENP5 NFATC2IP ANXA1 OSBPL2 CD84 ABI1 ANKS3 OPLAH STEAP1 ADA2 SUGP2 LRIG2 SORBS3 BCAR1 ELP1 DSG3 CACNA2D3 NEDD9 CD63 SULF2 TNRC6A CCP110 DCHS1 ITPR3 ZNF721 NSUN2 GALNT2 CRACR2A CPZ MLXIP MAP1A RNF5 IDH3B ABHD2 KMT2D HDAC6 SMG8 RPLP0 C2CD2L BAIAP2 PAK4 U2SURP ST6GALNAC2 FIP1L1 CTSD C15orf62 LDLRAD4 COL17A1 ULK1 PPA2 MIS18BP1 SUSD2 CFTR SHTN1 NTPCR MMP2 SF3B1 ADD1 ZSWIM4 PUM3 AQP6 NOTCH1 ARHGAP42 FBLN1 LAMP1 TJP2 KCNJ18 ALDH2 ITGB4 C18orf21 AARS2 NACC1 POGZ DZIP1L QSOX2 NDOR1 ZNF37A ATF4 FSTL1 SH3BP2 MAP7D1 GAMT SLC8B1 NBAS PLS3 MOCS2 IFI30 IL17RC TBC1D22B STON1-GTF2A1L RNPEP ITM2C PLK3 RPL13A DLL1 WDR33 SHQ1 ARFIP2 SKIL HSPH1 PRPF31 FBXO2 TONSL PVRIG ACVR2B ZC3H10 SDHD NOP14 DHRS9 IFIH1 GBF1 NMRAL1 SH3RF3 MFSD2A CAMSAP2 SUGT1 TLCD3A ZDHHC11 SATB1 JARID2 SAC3D1 PIEZO2 ZFR ZNF736 CLSTN1 TMEM71 PTPN13 ZNF217 SIRPB1 ACADVL HARS1 TRANK1 RGPD3 ZNF782 ZNF429 HLA-DPB1 PROX2 GFUS GEMIN5 CFHR3 TIPARP TMEM25 PWP2 HMMR PABPC3 BZW2 ANAPC1 ELOVL5 MMP14 SCAF1 KRI1 SYNE3 SUSD3 LILRA2 PSPH ZNF493 MRPS34 TNS2 CBLC IGSF10 ZFP64 GLT8D1 ZNF28 BAHD1 ADCK5 CENPF ATP2C1 ACAP2 TIMM50 FGFR3 NOD1 LY6K DTX2 YBX3 FAM50A APOBEC3G ARHGAP4 AKAP11 RARG ZDHHC12 CBX6 COL4A2 NEK8 RCOR2 TBC1D24 PIK3AP1 ANO2 PPP4R1 BMAL1 TIAM1 MSN NT5C3A SYTL3 AKR1C3 RHOBTB3 NDUFS3 BACH1 MLLT3 GREM2 BNIP2 ZNF565 PHF2 AFDN OPA1 TP53RK ING4 NACC2 ZNF611 IKBKB BRCA1 VPS52 TP63 RPL30 RBM19 DVL2 MATN2 ZMYM5 FBLN2 SEC61A1 FAP A2ML1 H1-2 FAM234A GRAMD4 RCN3 SLF2 SLC7A6OS ABCA3 POLR3A TENM4 SND1 TMEM237 PAPSS2 PPP1R15A LAMA3 ITSN2 PPP1R12C CSF3 NPHS1 KIAA0408 GBE1 TTBK2 FAM171B HSP90B1 PIGQ GON4L EHBP1 MED11 CALD1 SLC33A2 PPP1R14B CLASP1 SPTBN1 GRIK2 MCAM INSR CLIC4 ITGA1 NIPA2 CHD3 AP4M1 HR HADHA COL18A1 AFTPH NAV2 NBPF12 C15orf40 TUBB2A PALM2AKAP2 CAMSAP1 MLEC TDRD3 DNAJB2 YME1L1 UPF3B DSC3 GLI1 CDH11 ZNF155 TP53BP2 CHRNA1 COL6A2 CCDC106 PC FLII TTC8 MECOM LSM14B STOML2 UBN2 ALOX5 NDFIP2 CLIP2 CCDC149 NEK3 SLC25A6 TGFB1I1 QSER1 ROR1 PTPRS COL5A1 MYO5B RASSF6 LAMC1 YBX1 DNM2 CCDC159 RBFOX2 NAA10 TTC3 ACIN1 ADAMTSL4 PDCD11 GPALPP1 MAP2 BCL2L13 THBS1 NPHP4 PBXIP1 NOP9 SORL1 CAPG USH2A FERMT3 HDLBP ELOB PTEN BAIAP2L1 ZNF638 TAOK3 ZNF839 GTF3C4 BICRA SGSM3 LOXL1 ACACA HCK ARG2 SMPD1 EYA4 ALKBH7 BATF RHD TUBGCP6 FHL2 PCDH12 PROSER2 ANO1 RMI1 MFNG SLC23A2 TMEM131 B3GALNT2 SPECC1 CCPG1 FRMD4A ZNF230 SERBP1 PGBD3 ARFGEF1 PDIA3 GALNT18 SLC38A10 ANTKMT ZNFX1 DPP7 FLNA NOA1 FHIP1B USP54 RGL4 KIF9 RAD51AP1 KMT2B RARRES1 NSUN4 RPS12 NDUFS8 ACTB ATG9A APOL1 CNTRL GALNT5 PDIA6 DNLZ ZNF596 ALPK3 NDUFV3 ZBTB10 GORASP1 STAB1 LGALS7 SLC12A5 ACTN1 CDK5RAP3 LRRC59 PI4KB HSPA4 ARHGAP11A TRMT10B EGFL8 KIF26A NEIL1 ZNF561 TNPO2 HIP1R MAP1S NGRN DPEP2 ZNF681 HSPA5 PICALM TVP23B KNL1 KYAT1 DLG5 PEX1 TCF12 SBNO2 SFRP4 GDI2 WSCD1 ITGA5 ZC3HC1 COL6A1 LRRC37B BICC1 TGS1 DOCK10 SOD2 COG3 ITGA9 ZNF528 ZMAT5 STAT3 PRRC2B GPAT4 HACL1 YY1AP1 BLOC1S6 AKAP9 KIF2A TARS3 WNK1 IGFBP7 SRI CTNNB1 CDKN1A UQCRHL GRAMD1B SASS6 STAP2 TGOLN2 SBF1 AHNAK2 ARHGEF10 KRT16 ZNF337 BCAP31 GIT2 ANO8 POLR1B REX1BD WAC RPS24 IK INPP1 DOCK11 MAN2C1 DENND5A LGR4 SNX7 PPL FRRS1 MINDY2 ZNF623 AGRN VPS50 PREB KPNA2 ADAR NOTCH2 RPS6KA2 ERCC6 DYNC1LI2 TRIM5 SLC22A15 NUP153 DNAJB11 WNT5A CALR MXRA7 NECTIN4 HIKESHI LMF1 TIAM2 ATP6V1A C10orf105 CENPT REPS1 POLR2A SEC24D PTPRC RPL23 SKIC3 RNF123 RAB11FIP3 SGO2 MTF1 PER1 MYL11 PRAG1 PHRF1 KRCC1 CCM2 FASTKD1 MDN1 EHMT2 ARHGEF6 ANXA4 NMUR1 BRICD5 MAP3K11 NPAS2 WASHC1 DENND1C RPL27 MROH7 COL5A3 ASPM OSGEP ATP7B SPRY4 CFAP44 TATDN3 SGCD PEX26 RIN1 ZNF532 LTBP1 XPO1 DEPDC5 VPS16 TERF2 EGFR NUCB1 DYRK2 RELT FLAD1 SSR4 ANKRD36B SDCBP CTSF PBK TTLL12 PLEKHG4
Column: 41467_2018_6690_MOESM6_ESM.xlsx-Supplementary_Data_3-Unnamed_11
Caption: closely related GCTB11. Analysis of the datasets identified nucleotide substitutions in TRPV4 leading to p.M71**3**  Supplementary Data 3

Paper: PMC6212533
